Paper: PMC11962585 (part 1 of 2)
Source: Rummagene, which extracts columns of genes from supplementary tables. Genes are given as human symbols even where the study used another organism, and not in the table's order.

Column: PMIC-25-e202400320.nxml-TABLE_1-Cardiac_surfaceome_cell_type_PMID_36950336
Genes (38): ALB, C4BPA, C6, C8B, CACNA1C, CEACAM1, CFB, CFI, CHL1, CILP, COL3A1, CP, CPB2, CXADR, ECM1, FGA, FGG, FKBP9, GPLD1, HRG, ITIH1, ITIH4, KLKB1, L1CAM, LIFR, LPL, LUM, MATN2, MIA3, PAM, PBXIP1, PON1, PPIC, SERPINF1, SERPINF2, SERPING1, TF, TNXB

Column: PMIC-25-e202400320.nxml-TABLE_2-Gene
Genes (12): CACNA1C, CAMK2D, CDH2, ENG, MYBPHL, NIBAN1, NTN1, PAM, PKP2, SLC4A3, SMYD2, SORBS2

Column: PMIC-25-e202400320.nxml-TABLE_3-Gene
Genes (10): ACE, AMBP, AOC3, CD44, EFNB1, ENPP1, GPC1, HRG, PXDN, TF

Column: PMIC-25-e202400320-s002.xlsx-Table_S3-Unnamed_10
Genes (2027): AAK1, AARS1, ABCB10, ABCB7, ABCB8, ABCB9, ABCC9, ABCD1, ABCD3, ABCE1, ABCF1, ABCF2, ABHD10, ABLIM1, ABLIM2, ACAA2, ACACB, ACAD10, ACAD11, ACAD8, ACAD9, ACADL, ACADM, ACADS, ACADSB, ACADVL, ACAT1, ACE, ACLY, ACO1, ACO2, ACOT1, ACOT13, ACOT2, ACOT7, ACOT9, ACOX1, ACP1, ACP6, ACSF2, ACSF3, ACSL1, ACSL6, ACSS1, ACSS2, ACTA1, ACTB, ACTBL2, ACTG2, ACTN1, ACTN2, ACTN4, ACTR1A, ACTR2, ACTR3, ACYP1, ACYP2, ADAM10, ADCK1, ADD1, ADGRF5, ADH1A, ADH5, ADHFE1, ADIPOQ, ADK, ADPRHL1, ADPRS, ADSL, ADSS1, AFG1L, AFG3L2, AGK, AGL, AGO2, AGPAT3, AGPAT5, AGRN, AHCY, AHCYL1, AHNAK, AHNAK2, AHSA1, AHSG, AIFM1, AIMP1, AK1, AK2, AK3, AK4, AKAP1, AKAP12, AKR1A1, AKR1B1, AKR1B10, AKR1E2, AKR7A2, ALAD, ALB, ALDH1A1, ALDH1B1, ALDH1L2, ALDH2, ALDH4A1, ALDH5A1, ALDH6A1, ALDH7A1, ALDH9A1, ALDOA, ALDOC, ALKBH3, ALPK2, ALPK3, ALPL, ALYREF, AMACR, AMMECR1, ANK1, ANK2, ANK3, ANKRD1, ANP32A, ANP32B, ANTXR2, ANXA1, ANXA11, ANXA2, ANXA3, ANXA4, ANXA5, ANXA6, ANXA7, AOC3, AP1B1, AP1M1, AP2A1, AP2A2, AP2B1, AP2M1, AP2S1, AP3D1, APC2, APEH, APEX1, APIP, APMAP, APOA1, APOA4, APOB, APOBEC2, APOE, APOH, APOO, APOOL, APPL1, AQP1, ARCN1, ARF1, ARF4, ARF5, ARFGAP2, ARHGDIA, ARHGDIB, ARL6IP5, ARL8B, ARMC1, ARPC1A, ARPC1B, ARPC2, ARPC4, ARPC5L, ARRB1, ART1, ART3, ARVCF, AS3MT, ASAH1, ASB2, ASPH, ASPN, ASRGL1, ATAD1, ATIC, ATL2, ATM, ATP12A, ATP1A1, ATP1A2, ATP1A3, ATP1A4, ATP1B1, ATP1B3, ATP2A2, ATP2B1, ATP2B2, ATP2B4, ATP5F1A, ATP5F1B, ATP5F1C, ATP5F1D, ATP5F1E, ATP5ME, ATP5MF, ATP5MG, ATP5MJ, ATP5MK, ATP5PB, ATP5PD, ATP5PF, ATP5PO, ATP6V0A1, ATP6V1A, ATP6V1B2, ATP9A, ATPAF1, ATXN2, AUH, AURKAIP1, BAG2, BAG3, BCAM, BCAP31, BCAT2, BCKDHA, BCKDHB, BCKDK, BCL2L13, BCS1L, BDH1, BGN, BLMH, BLVRA, BLVRB, BMAL2, BOLA3, BPHL, BPNT1, BSG, BTF3, BTF3L4, BTNL9, BUB3, BZW1, BZW2, C1QBP, C3, C4B, CA14, CA2, CA3, CA4, CACNA1C, CACNA2D1, CACNB2, CACYBP, CAD, CALD1, CALM1, CALR, CALU, CAMK2A, CAMK2B, CAMK2D, CAMK2G, CAND1, CAND2, CANX, CAP1, CAP2, CAPG, CAPN1, CAPN2, CAPNS1, CAPRIN1, CAPZA1, CAPZA2, CAPZB, CARS2, CASQ2, CAST, CAT, CAV1, CAV2, CAV3, CAVIN1, CAVIN2, CAVIN4, CBLN4, CBR1, CBR4, CBX3, CCDC141, CCDC47, CCDC51, CCT2, CCT3, CCT4, CCT5, CCT6A, CCT7, CCT8, CD200, CD300LG, CD34, CD36, CD47, CD81, CD9, CD93, CDC37, CDC42, CDH13, CDH2, CDH5, CDSN, CDV3, CELF1, CENPV, CFAP100, CFAP251, CFB, CFH, CFI, CFL1, CFL2, CFTR, CHCHD2, CHCHD3, CHMP2A, CHMP2B, CHMP3, CHMP6, CHORDC1, CHPT1, CHTOP, CILP, CISD1, CISD3, CKAP4, CKAP5, CKB, CKM, CKMT2, CLASP1, CLASP2, CLIC4, CLIC5, CLINT1, CLIP1, CLPB, CLPTM1, CLPX, CLTC, CLU, CLUH, CLYBL, CMBL, CMPK1, CMYA5, CNBP, CNDP2, CNN1, CNN3, CNOT12, COA7, COBLL1, COL12A1, COL14A1, COL15A1, COL1A1, COL1A2, COL4A1, COL4A2, COL4A3, COL4A4, COL4A5, COL5A3, COL6A1, COL6A2, COL6A3, COL6A6, COMT, COPA, COPB1, COPB2, COPG1, COPS2, COPS3, COPS5, COQ10A, COQ3, COQ5, COQ6, COQ7, COQ8A, COQ9, CORO1A, CORO1B, CORO1C, CORO6, COTL1, COX17, COX20, COX4I1, COX5A, COX5B, COX6B1, COX6C, COX7A1, COX7A2L, COX7C, COXFA4, CP, CPNE3, CPOX, CPPED1, CPQ, CPT1A, CPT1B, CPT2, CR1L, CRAT, CRELD1, CRIP2, CRMP1, CRYAB, CRYZ, CS, CSDE1, CSE1L, CSHL1, CSNK2A1, CSPG4, CSRP1, CSRP2, CSRP3, CST3, CTNNA1, CTNNA3, CTNNB1, CTNND1, CTPS1, CTSB, CTSD, CTSZ, CTTN, CUL2, CUL3, CUL4A, CUL5, CXADR, CYB5B, CYB5R1, CYB5R3, CYC1, CYCS, CYP2R1, CZIB, DAG1, DARS1, DAZAP1, DBNL, DBT, DCAF8, DCAKD, DCN, DCTN1, DCTN4, DDAH2, DDB1, DDOST, DDT, DDX1, DDX17, DDX39A, DDX3X, DDX3Y, DDX5, DDX6, DECR1, DENND4C, DENR, DES, DGLUCY, DGUOK, DHODH, DHRS1, DHRS11, DHRS4, DHRS7, DHRS7B, DHRS7C, DHX15, DHX8, DHX9, DIP2B, DLAT, DLD, DLG1, DLST, DMAC1, DMD, DMXL1, DNAH2, DNAJA2, DNAJA3, DNAJA4, DNAJB11, DNAJB2, DNAJB4, DNAJB6, DNAJC11, DNM1, DNM1L, DNPEP, DPEP1, DPP3, DPT, DPYSL2, DPYSL3, DRG2, DSC2, DSG2, DSP, DST, DSTN, DTD1, DTNA, DUSP3, DUT, DYNC1H1, DYNC1I2, DYNC1LI1, DYNLL2, DYSF, ECH1, ECHDC1, ECHDC2, ECHDC3, ECHS1, ECI1, ECI2, ECPAS, ECSIT, EDC4, EEA1, EEF1A1, EEF1A2, EEF1B2, EEF1D, EEF1G, EEF2, EFTUD2, EGLN1, EHBP1, EHBP1L1, EHD1, EHD2, EHD4, EIF2A, EIF2B3, EIF2S1, EIF2S2, EIF3A, EIF3B, EIF3C, EIF3D, EIF3E, EIF3G, EIF3H, EIF3I, EIF3L, EIF4A1, EIF4A2, EIF4B, EIF4E, EIF4G1, EIF4H, EIF5A, EIF5B, EIF6, ELAVL1, ELOB, EMB, EMC1, EMC2, EMILIN1, EMILIN2, EML1, EML2, ENDOG, ENG, ENO1, ENO2, ENO3, ENPEP, ENPP6, ENTPD1, ENTPD2, EPB41, EPB41L2, EPDR1, EPHX1, EPHX2, EPPK1, EPRS1, ERLIN2, ERO1A, ESAM, ESD, ETF1, ETFA, ETFB, ETFDH, ETHE1, EWSR1, EZR, F11R, F13A1, F2, FABP3, FABP4, FABP5, FAF1, FAH, FAHD1, FAHD2A, FAM120A, FAM162A, FARSA, FARSB, FASN, FASTKD4, FAU, FBL, FBLIM1, FBLN2, FBLN5, FBN1, FBP2, FBXO40, FDX1, FDXR, FECH, FERMT2, FERMT3, FGA, FGB, FGF1, FGG, FH, FHL1, FHL2, FHOD3, FILIP1, FKBP1A, FKBP2, FKBP3, FKBP4, FLAD1, FLNA, FLNB, FLNC, FLOT1, FLOT2, FMOD, FN1, FN3K, FNDC3B, FSCN1, FSD2, FTH1, FUNDC2, FUS, FXR1, FXYD1, FYCO1, G3BP1, G3BP2, GADD45GIP1, GAL3ST4, GALK2, GALM, GAPDH, GARS1, GART, GATB, GATD3, GBE1, GC, GCC2, GCDH, GCN1, GDA, GDI1, GDI2, GDPD1, GET3, GFM1, GFM2, GGCT, GHITM, GIMAP4, GJA1, GK, GLG1, GLO1, GLOD4, GLRX3, GLUD1, GMPR, GMPS, GNA13, GNAI2, GNAS, GNB1, GNB2, GOLGA4, GORASP2, GOT1, GOT2, GPC1, GPCPD1, GPD1, GPD1L, GPD2, GPHN, GPI, GPS1, GPT, GPX1, GPX3, GPX4, GRB14, GRHPR, GRPEL1, GRSF1, GSDMA, GSK3A, GSK3B, GSN, GSPT1, GSR, GSS, GSTA4, GSTK1, GSTM1, GSTM2, GSTM5, GSTO1, GSTP1, GSTZ1, GTPBP1, GYG1, GYS1, H1-0, H1-1, H1-2, H1-3, H1-4, H1-5, H2AC11, H2AZ1, H2BC12, H3-3B, HACD1, HACL1, HADH, HADHA, HADHB, HAGH, HARS1, HCCS, HCK, HDAC2, HDGF, HDHD2, HDLBP, HEATR5B, HECTD1, HHATL, HIBADH, HIBCH, HIGD1A, HINT1, HINT2, HK1, HK2, HMBS, HMGB1, HMGB2, HMGCL, HNMT, HNRNPA0, HNRNPA1, HNRNPA2B1, HNRNPA3, HNRNPAB, HNRNPC, HNRNPD, HNRNPF, HNRNPH1, HNRNPH2, HNRNPK, HNRNPL, HNRNPM, HNRNPU, HNRNPUL1, HNRNPUL2, HOMER2, HP, HP1BP3, HPCA, HPRT1, HPX, HRAS, HRC, HSD17B10, HSD17B4, HSD17B8, HSDL2, HSP90AA1, HSP90AB1, HSP90B1, HSPA12B, HSPA1A, HSPA1L, HSPA2, HSPA4, HSPA4L, HSPA5, HSPA8, HSPA9, HSPB1, HSPB2, HSPB3, HSPB6, HSPB7, HSPB8, HSPD1, HSPE1, HSPG2, HSPH1, HTRA2, HUWE1, HYCC1, HYOU1, IAH1, IARS1, IARS2, IBA57, ICAM2, IDE, IDH1, IDH2, IDH3A, IDH3B, IDH3G, IFITM2, IGF2R, ILF3, ILK, IMMT, IMPA1, IMPA2, IMPDH2, INMT, INPP5A, INPPL1, INSR, IPO5, IPO7, IQCF3, IQGAP1, ISCA1, ISOC1, ITGA1, ITGA6, ITGA7, ITGB1, ITIH1, ITIH2, ITIH3, IVD, JPH2, JUP, KANK2, KANK3, KARS1, KCNJ11, KCTD12, KDR, KGD4, KHDRBS1, KIAA1217, KIF13A, KIF1B, KIF23, KIF5B, KIFC3, KLHL41, KNG1, KPNB1, KRAS, KRT1, KRT10, KRT14, KRT15, KRT16, KRT17, KRT19, KRT2, KRT31, KRT36, KRT4, KRT5, KRT6A, KRT72, KRT73, KRT76, KRT77, KRT78, KRT79, KRT80, KRT81, KRT82, KTN1, KYAT1, KYAT3, L2HGDH, L3HYPDH, LACTB, LACTB2, LAMA1, LAMA2, LAMA4, LAMA5, LAMB1, LAMB2, LAMC1, LAMP1, LAMP2, LAMTOR1, LAP3, LARS1, LARS2, LASP1, LBR, LCLAT1, LCMT1, LCP1, LDAH, LDB3, LDHA, LDHB, LDHD, LETM1, LGALS1, LGMN, LIAS, LIMCH1, LIMS1, LIMS2, LMAN1, LMAN2, LMCD1, LMNA, LMNB1, LMNB2, LMO7, LMOD2, LNPEP, LONP1, LPL, LPP, LRBA, LRP1, LRPAP1, LRPPRC, LRRC47, LRRC59, LRRFIP2, LRRK2, LSM2, LSM4, LSMEM2, LTA4H, LTBP4, LUC7L2, LUM, M6PR, MACF1, MACROD1, MACROH2A1, MACROH2A2, MAOA, MAOB, MAP1LC3A, MAP2K1, MAP3K19, MAP3K20, MAP3K5, MAP4, MAP7D1, MAPK1, MAPK14, MAPK8IP3, MAPKAPK2, MAPRE1, MAPRE2, MAPT, MARCHF5, MARCKS, MARS1, MARS2, MAT2A, MATR3, MB, MCAM, MCAT, MCCC1, MCCC2, MDH1, MDH2, ME1, ME3, MECP2, MECR, MEMO1, MESD, METAP2, MFAP2, MFAP4, MFGE8, MFN1, MFN2, MGLL, MGST1, MGST3, MICOS13, MIF, MIMS1, MIPEP, MLEC, MLF1, MLF2, MLIP, MLYCD, MMAA, MMAB, MMRN1, MMUT, MPC1, MPC2, MPI, MPST, MRC1, MRI1, MRPL1, MRPL11, MRPL14, MRPL15, MRPL2, MRPL21, MRPL22, MRPL24, MRPL27, MRPL28, MRPL3, MRPL30, MRPL33, MRPL37, MRPL39, MRPL40, MRPL41, MRPL44, MRPL45, MRPL47, MRPL48, MRPL58, MRPL9, MRPS10, MRPS14, MRPS15, MRPS18A, MRPS21, MRPS22, MRPS28, MRPS30, MRPS31, MRPS33, MRPS34, MRPS35, MRPS5, MRPS9, MRRF, MSI2, MSN, MSRA, MSRB2, MSRB3, MT-ATP8, MT-CO1, MT-CO2, MT-ND1, MT-ND3, MT-ND4, MT-ND5, MTAP, MTARC2, MTCH1, MTCH2, MTDH, MTERF2, MTFP1, MTFR1L, MTHFD1, MTIF2, MTRES1, MTX1, MTX2, MUL1, MVP, MYADM, MYBPC3, MYDGF, MYH1, MYH10, MYH11, MYH13, MYH14, MYH3, MYH4, MYH6, MYH7, MYH7B, MYH8, MYH9, MYL1, MYL10, MYL11, MYL12B, MYL2, MYL3, MYL4, MYL6, MYLK, MYLK3, MYO18A, MYO18B, MYO1B, MYO1C, MYO1D, MYO9B, MYOM1, MYOM2, MYOT, MYOZ2, MYPN, MYZAP, NAA15, NAA25, NAA50, NACA, NADK2, NAE1, NAGK, NAMPT, NAP1L1, NAP1L4, NAPRT, NARS1, NARS2, NAXD, NAXE, NCAM1, NCCRP1, NCEH1, NCLN, NCOR1, NDRG1, NDRG2, NDUFA1, NDUFA10, NDUFA11, NDUFA12, NDUFA13, NDUFA2, NDUFA5, NDUFA6, NDUFA7, NDUFA8, NDUFA9, NDUFAB1, NDUFAF1, NDUFAF2, NDUFAF3, NDUFAF4, NDUFAF5, NDUFB1, NDUFB10, NDUFB11, NDUFB3, NDUFB4, NDUFB5, NDUFB7, NDUFB8, NDUFB9, NDUFC2, NDUFS1, NDUFS2, NDUFS3, NDUFS4, NDUFS5, NDUFS6, NDUFS7, NDUFS8, NDUFV1, NDUFV2, NDUFV3, NEBL, NEDD4, NEK9, NES, NEXN, NFIB, NFS1, NHERF2, NHLRC2, NID1, NID2, NIPSNAP2, NIT1, NIT2, NKRF, NLRX1, NME1, NME2, NMT1, NNT, NOMO1, NONO, NOP56, NOP58, NPEPL1, NPEPPS, NPLOC4, NPM1, NQO1, NQO2, NRAP, NRP1, NSF, NSFL1C, NT5C1A, NT5C2, NT5C3A, NT5DC3, NUCLEOLIN, NUDC, NUDT5, NUDT6, NUDT7, NUMA1, NUTF2, OAT, OBSCN, OBSL1, OCIAD1, ODAD1, ODR4, OGDH, OGDHL, OGN, OGT, OLA1, OPA1, OPA3, OPLAH, OSBP, OSBPL8, OSTC, OTUB1, OTUD6B, OXA1L, OXCT1, OXNAD1, OXSM, OXSR1, P4HA1, P4HB, PA2G4, PABPC1, PABPC4, PACSIN2, PACSIN3, PAFAH1B1, PAICS, PALLD, PALM, PALMD, PALS2, PANK4, PAPLN, PARK7, PARVB, PBXIP1, PC, PCBP1, PCBP2, PCCA, PCCB, PCMT1, PCYT1A, PCYT2, PDAP1, PDCD6IP, PDHA1, PDHB, PDHX, PDIA3, PDIA4, PDIA6, PDK1, PDK2, PDK4, PDLIM1, PDLIM5, PDP1, PDPR, PDXK, PEBP1, PECAM1, PEPD, PERM1, PEX3, PFKFB2, PFKL, PFKM, PFKP, PFN1, PFN2, PGAM1, PGAM2, PGD, PGK1, PGM1, PGM2, PGM5, PGP, PHB1, PHB2, PHC1, PHKB, PHLDB1, PHPT1, PHYH, PHYHD1, PHYHIP, PI4KA, PIAS2, PICALM, PITPNA, PITPNB, PITRM1, PKD1L1, PKM, PKP1, PKP2, PLAA, PLEC, PLG, PLIN2, PLIN3, PLIN4, PLK1, PLN, PLP2, PLPBP, PLS3, PLXNB2, PM20D2, PMM2, PMPCA, PMPCB, PNP, PNPT1, POF1B, POLDIP2, POLR1D, POPDC1, POR, POSTN, PPA1, PPA2, PPCS, PPIA, PPIB, PPID, PPIF, PPIP5K2, PPM1A, PPM1B, PPM1F, PPM1G, PPM1K, PPME1, PPP1CA, PPP1CB, PPP1CC, PPP1R12A, PPP1R12B, PPP1R12C, PPP1R3A, PPP1R3D, PPP1R7, PPP2CA, PPP2R1A, PPP2R2A, PPP2R3A, PPP2R5A, PPP3CA, PPP5C, PPTC7, PRDX1, PRDX2, PRDX3, PRDX4, PRDX5, PRDX6, PREB, PREP, PRKAA1, PRKAA2, PRKAB2, PRKACA, PRKAG1, PRKAR1A, PRKAR2A, PRKCSH, PRMT1, PRMT5, PROB1, PRPF19, PRPF8, PRPH, PRPS1, PRUNE1, PRUNE2, PRXL2A, PRXL2B, PSMA1, PSMA2, PSMA3, PSMA4, PSMA5, PSMA6, PSMA7, PSMB1, PSMB4, PSMB5, PSMB6, PSMB7, PSMC1, PSMC2, PSMC3, PSMC4, PSMC5, PSMC6, PSMD1, PSMD11, PSMD12, PSMD13, PSMD14, PSMD2, PSMD3, PSMD4, PSMD6, PSMD7, PSMD9, PSME2, PSME4, PTCD3, PTGES2, PTGES3, PTGES3L, PTGFRN, PTGR2, PTGR3, PTPN11, PTRH2, PTS, PUF60, PURA, PURB, PXDN, PXMP2, PXN, PYGB, PYGL, PYGM, PZP, QARS1, QDPR, RAB10, RAB11B, RAB11FIP5, RAB12, RAB14, RAB18, RAB1A, RAB1B, RAB21, RAB2A, RAB35, RAB3A, RAB3GAP2, RAB4A, RAB5A, RAB6A, RAB7A, RABGGTA, RAC1, RACK1, RALA, RALB, RALY, RAN, RANBP1, RAP1A, RAP1B, RAP2C, RARS1, RASIP1, RBBP4, RBBP7, RBM14, RBM28, RBM39, RBM43, RBM8A, RBMX, RCSD1, RDH12, RDH13, RDH14, RDX, REEP5, REXO2, RHEB, RHOA, RHOG, RHOT1, RHOT2, RMDN1, RNF114, RNF123, RNF7, RNH1, RNPEP, ROCK1, ROCK2, ROMO1, RPL10, RPL10A, RPL11, RPL12, RPL13, RPL13A, RPL14, RPL15, RPL17, RPL18, RPL18A, RPL19, RPL21, RPL22, RPL23, RPL23A, RPL24, RPL26, RPL27, RPL27A, RPL28, RPL29, RPL3, RPL30, RPL31, RPL32, RPL34, RPL35, RPL35A, RPL36, RPL36A, RPL37A, RPL3L, RPL4, RPL5, RPL6, RPL7, RPL7A, RPL8, RPL9, RPLP0, RPLP1, RPLP2, RPN1, RPN2, RPS10, RPS11, RPS12, RPS13, RPS14, RPS15, RPS15A, RPS16, RPS17, RPS18, RPS19, RPS2, RPS20, RPS21, RPS23, RPS24, RPS25, RPS26, RPS27, RPS27A, RPS27L, RPS28, RPS29, RPS3, RPS3A, RPS4X, RPS5, RPS6, RPS7, RPS8, RPS9, RRAD, RRAS, RRAS2, RRBP1, RRP8, RTCB, RTN2, RTN3, RTN4, RTN4IP1, RUFY1, RUVBL1, RUVBL2, RYR2, S100A14, SACK1H, SACM1L, SACS, SAE1, SAFB, SAMHD1, SAMM50, SAR1A, SAR1B, SARNP, SARS1, SARS2, SART3, SBF1, SCAMP3, SCARB2, SCCPDH, SCN2A, SCN7A, SCO1, SCP2, SCRN3, SDHA, SDHB, SDHC, SDHD, SDR39U1, SDR9C7, SEC13, SEC16A, SEC23A, SEC24C, SEC31A, SEC61B, SEC63, SELENBP1, SEMA4B, SEPTIN11, SEPTIN2, SEPTIN7, SERBP1, SERPINB6, SERPINB9, SERPINC1, SERPINF2, SERPINH1, SET, SF3A3, SF3B1, SF3B2, SF3B3, SFN, SFPQ, SFXN3, SGCA, SGCB, SGCD, SGCG, SH3BGR, SH3PXD2A, SHMT2, SIRT3, SIRT5, SLC12A7, SLC16A1, SLC20A2, SLC25A11, SLC25A12, SLC25A13, SLC25A20, SLC25A22, SLC25A24, SLC25A3, SLC25A31, SLC25A34, SLC25A4, SLC25A42, SLC25A46, SLC25A5, SLC27A1, SLC29A2, SLC2A1, SLC2A4, SLC30A9, SLC44A2, SLC4A4, SLC8A1, SLIRP, SLK, SMPD2, SMPX, SMTN, SMURF1, SMYD1, SND1, SNRNP70, SNRPB, SNRPD1, SNRPD2, SNRPD3, SNTA1, SNTB2, SNX27, SNX5, SOD1, SOD2, SORBS1, SORBS2, SORD, SPEG, SPG7, SPR, SPRYD4, SPTA1, SPTAN1, SPTB, SPTBN1, SQOR, SRL, SRP14, SRP68, SRP72, SRPK2, SRPRB, SRRT, SRSF1, SRSF2, SRSF3, SRSF4, SRSF7, SSB, SSBP1, SSPN, ST13, STAT3, STAT5B, STEAP3, STEAP4, STIP1, STK39, STOM, STOML2, STRAP, STRIP2, STRN, STRN3, STX12, STX4, STX7, STXBP1, STXBP5, SUB1, SUCLA2, SUCLG1, SUCLG2, SUMO2, SUN2, SUOX, SUPV3L1, SURF1, SURF4, SVIL, SYNCRIP, SYNE1, SYNPO, SYNPO2, SYNPO2L, SYPL1, TACC2, TACO1, TADA2B, TAGLN, TAGLN2, TALDO1, TANGO2, TARDBP, TARS1, TARS2, TARS3, TASOR, TATDN3, TBC1D4, TBC1D9B, TBCB, TCAP, TCEA1, TCOF1, TCP1, TECR, TECRL, TEFM, TEX28, TEX9, TF, TFAM, TFRC, TGFBI, TGM1, TGM2, TGM6, THBS1, THBS4, THEM4, TIAL1, TIGAR, TIMM21, TIMM22, TIMM44, TIMM50, TIMMDC1, TINAGL1, TIPRL, TJP1, TKT, TLN1, TLN2, TM9SF2, TM9SF3, TMED1, TMED10, TMED4, TMED7, TMED9, TMEM11, TMEM143, TMEM177, TMEM256, TMEM43, TMEM65, TMLHE, TMOD1, TMPO, TMX1, TMX2, TMX4, TNFAIP2, TNNC1, TNNI3, TNNI3K, TNNT2, TNS1, TNS2, TNXB, TOLLIP, TOMM40, TOMM40L, TOMM70, TOR1AIP1, TPI1, TPM1, TPM2, TPM3, TPM4, TPP2, TPPP, TPT1, TRAK1, TRAP1, TRDN, TRIM54, TRIM72, TRIP10, TRMO, TRMU, TRNT1, TSFM, TSLIG3B, TST, TTC38, TTC7B, TTLL12, TTN, TTR, TUBA1C, TUBA4A, TUBA8, TUBB, TUBB1, TUBB2A, TUBB4A, TUBB4B, TUBB6, TUFM, TUT7, TWF2, TXLNB, TXN, TXNDC5, TXNL1, TXNRD1, TXNRD2, TXNRD3, U2AF2, UBA1, UBA2, UBE2M, UBE2N, UBE2V1, UBE3A, UBR4, UCHL3, UCP3, UFD1, UGP2, UNC45B, UPF1, UQCR10, UQCRB, UQCRC1, UQCRC2, UQCRFS1, UQCRH, UQCRQ, USO1, USP14, USP15, USP19, USP5, USP7, USP9X, UTRN, VAPB, VARS1, VAT1, VCAN, VCL, VCP, VDAC1, VDAC2, VDAC3, VIM, VLDLR, VPS13C, VPS26A, VPS29, VPS35, VPS36, VTN, VWA5A, VWA8, VWF, WARS1, WBP2, WDFY1, WDR1, WDR37, WDR82, WFS1, WIPI1, WNK1, XDH, XIRP1, XIRP2, XPNPEP1, XPO1, YARS1, YARS2, YBX1, YBX3, YES1, YME1L1, YWHAB, YWHAE, YWHAG, YWHAH, YWHAQ, YWHAZ, ZC3H13, ZFPL1, ZFR, ZMPSTE24, ZNF512, ZYX
